Paper: PMC8761734
Source: Rummagene, which extracts columns of genes from supplementary tables. Genes are given as human symbols even where the study used another organism, and not in the table's order.

Column: Table_2.xlsx-Sheet1-Supplemental_Table_S2
Caption: estimate the tumor-infiltrating immune cells in COAD. The signature markers are all listed in **Supplemental Table S2**  Click here for additional data file
Genes (767): GZMH SP100 FPR2 FABP5 HAVCR1 LMNB1 CLEC7A IRAG2 CD207 PELO IL17RE KDM4C MAN1B1 XRCC6 CSTA MSRB1 KIR3DL2 BCL2L1 KRT86 BIRC5 ITGAM FASLG EIF3M RPS9 DAZAP2 KANK2 IRF1 SORL1 RNASE3 GPR18 GPR65 RAE1 GSS GIPR HLA-DOB NEFL TNFRSF1A KIR2DL3 OFD1 SIGLEC7 FCGR1A CD2 CD300LF HSPA4 TYRO3 GNAI1 RRAGD CDK5 HDAC9 GZMA SLC18A2 CD160 CSF3R GRIN1 RHOA DAB2 PTGDR2 TRAF3IP2 SOX5 LDB3 CD48 KLRG1 MMP25 LAIR2 NRP1 TBX21 KLRF1 GDE1 CTSD RARA CLEC9A HNMT FCER1A SIGLEC5 AKR7A3 NFATC2IP FERMT3 GAB3 ENPP1 RCSD1 HEY1 IL17A RYR1 ACP5 S100A9 VNN1 GRB2 FBXO30 PNPLA6 PDGFRL TACSTD2 FUT5 LAMC1 HTR2B CD59 BTN3A2 ITGA4 UQCRB KNTC1 RUNX2 GPT2 SIGLEC6 NCAM1 CD3D GZMK CLTB CAPG STAT5B CCL14 NRP2 IL2RB SIGLEC9 IL17C KIR2DS2 PDE6C DYNLL1 LTC4S ADAM28 FCRL6 NCR1 SKAP1 NIBAN3 HK3 CLEC10A LILRA5 IL34 ESCO2 C5orf15 LILRB5 METTL21A CNR2 GSTA4 CMKLR1 MICAL3 EIF4A1 GPX1 FURIN FRAT2 BACH2 STAC XPO6 ABCB1 CA2 COL5A3 RTKN2 STAB1 CDC7 UPK3A BST1 CLEC5A TIGIT METRNL MDH1 LAMP3 CALD1 CD38 CD72 CYRIA CDC25C ICAM3 CFLAR GPR183 CD79B GPR137B FGF2 ALDH9A1 TNFSF14 MS4A6A KRT80 GABARAP IL1RN MBP TAL1 PNOC CSF2 PSAT1 CREB5 IL32 SLC6A4 IGF2 CXCL1 TOGARAM2 PRC1 EXO1 S100A4 BZW2 ARHGAP25 KRT23 CCR7 CD52 CCL13 RALB S100A12 RAET1E F11R ALOX15 AQP9 ADCY9 SRA1 FCN1 USP9Y AHCYL1 ITIH2 BCL6 APOBEC3A CD63 SELL CLIC3 GPRC5C ADAMTS3 CD86 DARS1 REPS1 HIVEP2 BASP1 CD53 CRTC2 SLC7A7 AHNAK CREB1 FOSL1 CD96 MARCO ATM CBX6 CLIC2 AQP3 ZCRB1 CCNA1 IL17RC TNFRSF10C MMD CD7 SLC15A3 CNPY4 CDA HDC DPP4 HLA-DQA2 CSTB ENG RBMS3 C1orf54 SLA INKA2 ALDH1A2 PGGHG COL23A1 CD27 SAMSN1 MAGED1 B3GALNT1 ABCA1 PROK2 DUSP2 OSBPL1A ITGB2 PHRF1 TREML1 CD55 TOX4 FPR1 RPL37A GPR25 C1GALT1C1 ADGRE3 PDE4B CD209 F12 GPSM3 AXL ADAM8 GM2A BMI1 MS4A1 DUSP14 CAMTA1 NUCB2 CD36 CSF2RA EVI5 DHFR TIPIN HS3ST1 TXNIP EMP1 ADRM1 STEAP4 HOXA1 ACTR3 KIR2DS1 AHSA1 PORCN PLEK ATP6V1B2 ATP5F1B CD70 ACAP1 ZEB2 CD8A RAB38 MAK FKBP4 HLA-DPB1 THUMPD2 TFEC RDX IL3RA IKZF1 CETN3 MICB CYBB CCR2 ATP10D CD4 FSTL1 FGF18 C1QB CLEC4C FABP1 CTSG NTRK1 ANKRD22 PTGER2 FOSB IL18BP STAT5A SEC14L1 COL4A4 HSD11B1 TSLP ADA2 KIR2DL1 DGKH HIGD1A PDCD6 CD300E CCL3L3 CD3G HLA-DPA1 LRRC32 TREM2 DYRK2 CYLD ELMO2 SH3KBP1 CCL23 AIF1 HVCN1 TRADD GREM2 DAPK2 CYP27B1 IFITM2 WNT5B ACADM SMCO4 ETS1 INPP5F FZD2 YBX2 ATP5MG ST3GAL6 CLCN5 KLRC1 DDX55 L1CAM MOCOS CCT6B UBA52 PRDX1 C5AR2 OGT AKNA P2RY10 COX7A2L CCR5 CARD8 FCRL2 CPA3 GUSB TLR8 KLF5 FCRL4 AMPD2 CSE1L ANK1 RAB27B NCOA4 NAA16 GMPR EZH2 CD101 IL5RA CNR1 FCER1G FCGR2B CD33 CLEC1A DAPP1 HAPLN3 CCL20 THBD CD6 IL17F CD84 AMT PKM KIR2DL2 CRYBB1 FADD MMP12 KLHL7 PLAU NOTCH3 TRIB2 FCRLA FLT3LG ENTPD5 FST CD200 IFT80 NCR2 FYN MYL6B APOL3 LGMN ST8SIA4 DLEU7 KIRREL3 DRC2 MGAM ITK HS2ST1 CCL18 PTRH2 AHCYL2 CSRP2 FCGR3A ARHGAP15 TREML4 LRP1 LRRC42 FCRL3 CDHR1 GZMM SIGLEC14 TMPRSS3 ABHD3 HRH1 IL4R GLUD1 DEPDC5 TIMM13 VCAM1 HAL CYTH1 KIF11 RNASE2 IL17RA LIME1 GLIPR1 CR2 FES PDCD1LG2 TMBIM6 MLST8 LAMP2 NOL11 ADAMTS12 CD19 ABAT PRSS23 LCORL CREB3L4 ASGR2 MFAP3L CD83 PKD2L2 ICAM2 CD69 PIK3IP1 FCAR CYP27A1 PLA2G4A KIR2DS4 ACTG1 BCL2 FCRL1 NME8 SIGLEC1 CCR9 TRAT1 DPYD RPS7 DAPK1 KIR2DS5 PHLDA1 FUCA1 NUF2 BRIP1 SELP DAXX CFHR3 ARL1 ULBP1 CD3E RETNLB MAPK7 SIGLEC8 GEMIN6 CTPS1 SIRPG DBNL ATIC IL23A ABCD1 CCNA2 CLEC4A UPP1 CASQ1 SIK1 C3AR1 CD180 MC5R BIRC3 CD109 MS4A2 LONRF3 HDGFL2 CD1D SCG2 CAVIN2 GATM UBD GPR27 CRTAM CHST12 IGSF6 CDK5R1 C2CD4B SDCBP TEX264 PTGS2 IARS1 ADAM12 HSPB6 SYNM TNFRSF17 SNURF RETREG1 FN1 CTBS TNFRSF6B CD22 CDH2 PTGS1 BCL11B IGFBP5 SMAD4 DNAJC12 CD37 SLC25A37 P2RX5 AKT3 CD40 STX4 BTN2A2 ILDR1 MYC CCL5 KIR3DL1 CSNK2A2 S100A8 ADGRE1 B3GALT2 IVNS1ABP CASP3 ITGA9 DAB1 TCL1A NOS2 CTSS CXCR4 HLA-DQA1 BBS12 CAPZA1 SETD7 PQBP1 SIGLEC10 RUBCN CD300LB ASB2 CHST15 DUSP6 MMP15 PDCD1 SAV1 CNPY3 CEACAM3 LIPA MICA NFKBIA FRMD4A BLK IDH3A CDH3 STAP1 FUT4 NR4A3 HSPA6 CHRM3 TLR9 SPP1 CD47 CD151 CENPF PILRA CLEC17A CCDC88A ACTN4 DOC2B CCL21 SIRPA HLA-E RGS1 FCRL5 MPZL1 LCK COL4A1 ALDH3A2 MPL CD302 ANXA5 CCL26 GLS2 RNF125 MARCKSL1 TREM1 BST2 PTGES2 FCGR2A NPL SFXN3 PSAP GATA2 UBASH3A CXCR2 TPK1 PSMC4 KLHL21 VIM MNDA IL12A ABTB1 CSF1R P2RY14 GNG7 CD14 ATP5F1A ITGA2B EXOC6 IL26 RNF141 ELMOD3 CFP LTK DDX17 C1QC CMA1 SPIB SH2D6 PTGIR DOCK9 SPCS3 PDPN TRAF1 FZR1 NDUFB9 CEBPA SLAMF9 FOXP3 FGF7 ITGB1 SERTAD2 CASP5 CDKN3 CTSZ C1orf162 ARHGAP10 CCL1 PDIA4 WIPF1 ALCAM TNIP2 LST1 SLC35B3 TMED2 EMP3 CFL1 GFPT2 GNLY CEACAM8 ISM2 ENC1 CPM CDC5L HLA-DMB NCF1 RRP12 IGF1 CRTC3 EGR3 TAGAP LGALS1 MRC1 IL10RB DLL4 ATP6V1A ITGAL CCL4 FTL CD68 CCL3L1 ASGR1 TNFRSF11A AIM2 BTNL8 RNF128 HUNK DLC1 TNFAIP2 EIF1 RAB1A ZCCHC2 AICDA CXCR1 IL21R VNN2 RGS16 C2CD4A PARVG B3GAT1 IFI16 RPS24 GATA3 NKG7 CSF1 FCGR3B SIT1 DACH1 MINPP1 ITGB4 SELE GASK1B HELLS GBP3 ERBB3 CXCR6 EXOSC9 CCNB1 LSP1 FCGR2C F13A1 DCAF12 ZAP70 FFAR2

Column: Table_4.xlsx-Sheet1-Supplemental_Table_S4
Caption: between GPCRs and macrophage expression was performed, identifying 190 GPCRs for further analysis ( **Supplemental Table S4**)  Click here for additional data file
Genes (189): CCR10 FZD4 FZD8 GALR2 C5AR1 PTH1R GPR55 GRM2 S1PR3 ADRA1A VIPR2 GPR132 ADRA2A AVPR2 PTAFR NTSR1 LPAR1 GPR142 FPR3 CCR9 GPR161 CX3CR1 GPR87 ADORA1 GPR18 GPR183 OR2B11 KISS1R MAS1 OR14L1 OPN3 F2RL2 OR8G5 NPY2R NMUR1 GPR65 OR52N4 MC4R GLP1R OR51E2 CXCR3 MC2R CCR5 CCR3 CYSLTR1 GPR31 CCR7 GPR141 S1PR2 OR10G2 GPR176 BDKRB2 GPR12 GALR1 OPN4 ADORA2A GPR17 HRH2 GPRC5B GRM6 XCR1 ADRB3 LPAR4 GPR146 S1PR4 PTGER2 GLP2R OR2I1 P2RY13 FFAR2 GPR85 NPY1R GPR25 OPRL1 MRGPRF FFAR1 P2RY14 GPR4 AGTR1 CALCRL NMUR2 FZD2 GPBAR1 GPR171 GPR34 CCR2 GPR174 OR1E1 EDNRA MCHR1 ADRB2 APLNR GPR88 NPFFR2 OR4C6 ADRA1B GPR82 S1PR1 OR2L13 FZD7 CCR8 TACR2 HRH1 GRM1 GRM5 NPY5R P2RY1 SMO CHRM2 GPR15 CHRM5 HTR1B SUCNR1 S1PR5 GPR20 RXFP1 AVPR1A CCKAR FPR1 C3AR1 CMKLR1 GPR158 CNR1 TACR1 PTGER1 CYSLTR2 CMKLR2 BDKRB1 OR51E1 ACKR5 PTGFR HRH4 MAS1L MCHR2 FPR2 CNR2 P2RY10 UTS2R FZD1 CASR ADRA1D HTR7 ADRB1 MC5R P2RY8 RXFP3 PTGIR GPR27 CXCR6 PTGER3 GPR84 OR7C1 CRHR1 ADCYAP1R1 CHRM4 OR3A2 FZD10 CCR1 MTNR1A HTR2B TAAR1 HTR2A FFAR3 CCR6 GPR33 EDNRB GPR173 OPN1SW CXCR5 OR2C3 TBXA2R GPR63 SSTR2 MRGPRE GPR162 F2RL3 CCR4 AVPR1B TSHR GPR68 SSTR3 DRD5 PTGDR PROKR1 MRGPRX2 P2RY6 GPR37 P2RY12 AGTR2

Column: Table_3.xlsx-Sheet1-Supplemental_Table_S3
Caption: GPCR NaVa database (http://nava.liacs.nl) (24) and gene expression of recorded GPCRs were retrieved ( **Supplemental Table S3**)  Click here for additional data file
Genes (786): OR5M11 OR2D3 CCR7 FZD1 OR2T10 ADGRL1 NPSR1 OR7G1 OR2L2 OR51I1 OR14K1 OR51G2 ADGRL4 OXER1 OR10G6 CXCR4 TAS2R60 SSTR3 OR4F15 OR5AP2 GPR42 GPR176 ADGRA3 GLP1R C3AR1 OR2A14 OR52N4 OR51B5 OR13C5 OR56B4 OR52K1 GPR148 CHRM4 P2RY12 CNR1 LPAR3 OR2T35 OR7C1 OR52R1 LTB4R2 MAS1L OR2F1 OR2M7 ADGRE1 OR52E4 OPN5 OR52P1 OR51T1 VN1R5 OR9G9 OR10G3 LHCGR ADRA2C OR5H6 OXTR HTR2B OR6C75 OR8D4 OR4A16 PTGER1 GPR68 AGTR1 OR13C2 CCR9 XCR1 OR2T12 OR11H7 OR6C1 GPR151 OR9Q1 OR52M1 MRGPRG OR4Q2 GPR141 OR56A1 OR2AG2 RXFP1 OR2AJ1 DRD2 CXCR2 OR52B6 OR8J2 MRGPRE TAS2R43 PTH2R OPRL1 TAS2R42 OR51E1 OR52E1 OR5H1 ADGRA2 CCR4 OR10AG1 NPBWR1 OR2A25 OR6C4 ADGRA1 ADGRL2 CYSLTR2 OR10Q1 OR10K2 FPR1 OR52A5 OR1I1 GPR82 TACR1 OR10A3 OR2T29 OR56B2 OR5W2 GRPR OR5D18 TACR3 OR14I1 OR11L1 OR52A1 HRH1 OR8S1 OR5AS1 OR8B12 TAAR8 HTR5A OR1L1 LPAR1 OR2G2 OR8B8 OR1N2 OR10AD1 F2R OR10V1 OR10J4 GPR37 OR10G4 OR8K3 S1PR2 OR7D2 MC2R PTGDR2 PROKR1 OR4F21 TAS2R19 OR2A5 GPR32 OR51V1 OR52W1 GRM8 ADGRL3 OR5H15 GALR2 OR11H6 GALR1 ADGRG7 RXFP2 GNRHR PRLHR OR51Q1 GALR3 HRH2 OR5M10 OR13J1 OR5T3 OR13G1 OR4X2 GPR25 HTR7 ADRA1B OR2AG1 OR7G2 TAS2R45 FFAR3 OR51A2 DRD5 OR10P1 LPAR5 NTSR2 CCR10 OR10G8 OR5L1 OR14J1 GPR132 AVPR2 GPER1 HTR2A TAS2R31 TAS2R3 GPRC5C CMKLR1 OR9I1 OR1E1 OR51A4 OR4K14 OR4M1 P2RY8 P2RY1 OR4C11 OR6B2 GPR4 SSTR5 OR10Z1 TAS2R16 OR2K2 MRGPRX4 GPR161 OR10H5 ADRA1A OR8U3 OR13C9 OR6A2 RHO GPR171 OR10H2 MTNR1A OR5M9 GPR18 OR4A47 TAS2R38 FZD8 OR14L1 MAS1 OR8B2 HRH3 OR52B4 OR10C1 GPR45 F2RL1 OR6C65 SCTR CCKAR OR5K3 VIPR1 NPY1R CXCR6 RXFP4 TAS2R7 GPR34 OR2G6 GPR101 OR6B3 OR8H3 CCR8 GPR88 MC4R OR2L3 OR7A5 OR4C3 S1PR1 TAAR1 GIPR OR1B1 VIPR2 OR10W1 OR14A2 OR4Q3 VN1R1 ADRA1D OR14C36 GPR179 S1PR3 SMO CNR2 OR4F5 SSTR4 SSTR1 OR13H1 OR51E2 GPRC5A OR10A4 OR4K1 OR1N1 OR2B6 OR51S1 OPN1SW GPR33 DRD1 OR8J1 OR10D3 OR52D1 OR1L4 OR5T1 OR51B4 P2RY2 NMBR OR2T8 P2RY11 TAS2R40 TAS2R30 FFAR4 OR4S1 ADGRF5 TBXA2R OR52E6 OR8D1 OR5K4 MCHR2 OR6C2 OR13D1 OR6C6 PTGER3 OR1D2 GPR156 OR1J1 OR10A6 OR51M1 FZD10 GPR27 MCHR1 GRM7 GPR39 OR2T4 FSHR OR56A5 OR51G1 OR4L1 MLNR CCRL2 GLP2R OR5A1 OR13F1 OR51A7 OR52K2 NTSR1 ADRB2 P2RY4 TAS2R13 GHRHR PTGER2 GPR174 CRHR2 OR1Q1 OR52N2 OR2T2 OPRM1 F2RL3 GPR150 ACKR5 AVPR1A OPRD1 GPR65 FZD4 OR5C1 AVPR1B GRM4 OR4M2 OR5AK2 OR1J2 OR5AC2 OR2L13 GPR146 GPR158 CXCR3 GPRC5B OR51L1 UTS2R OR6N1 OR8K5 HTR1F OR5I1 TAS2R39 OR9K2 OR5AN1 OR52N5 AGTR2 OR7A17 OR5B3 OR52I2 GPRC6A OR1E2 HTR1B OR4K17 ADORA2A GPR12 ADRA2B OR13C8 OR51B6 OR8U9 MRGPRX3 OR4C46 ADGRV1 NPY2R NMUR2 GPR26 OR1A1 OR7A10 ADGRG4 CELSR3 OR2I1 TAS1R2 OR4D10 OR8B4 GPR152 CALCR ADGRE2 OR2AE1 ADGRB3 FZD5 OR4E2 OR13A1 GPR15 OR8U8 OR4C15 OR5M3 CELSR1 HTR2C OR10G7 OR9Q2 FFAR1 SUCNR1 NPBWR2 OR6C74 OR4N2 VN1R3 OR5P3 OR4N4 OR5A2 OR6J1 OR11H4 OR10H3 NPFFR2 ADRA2A OR8B3 GABBR2 OR6C70 OR6T1 OR8H1 LGR5 GPR157 OR5F1 OR5V1 GPBAR1 OR10J5 ADGRD1 OR11G2 GRM1 VN1R2 ADGRG5 OR2A7 OR56B1 OR8K1 OPN4 MC1R OR1D4 PTH1R TAS2R9 OR2B3 OR2AT4 HCAR2 OR2C3 PTAFR OR6S1 OR12D3 OR51B2 OR2T1 OR4E1 OR52J3 TAS2R1 GPR85 HCAR1 FZD7 HTR1E OR2M2 TAS2R50 OR2A2 OR4X1 OR6K2 OR2L5 GPR149 GRM2 LPAR6 OR2G3 MC3R GPR61 OR2T34 CHRM3 OPN3 GPR84 TAS2R10 TAS2R46 OR4N5 PTGDR EDNRA OR6C76 OR8D2 OR1L8 OR4K3 ADORA2B P2RY14 OR4A15 OR2T5 KISS1R TRHR GPR22 RXFP3 OR52L1 OR5B17 MRGPRD CASR ADCYAP1R1 TAS2R4 OR1G1 OR5B2 OR2B11 OR4C16 PTGFR GPR62 OR4K5 OR5D16 OR2AP1 OR52I1 OR51F1 OR1S1 ACKR3 ADGRG1 GPR142 DRD4 OR2Y1 GRM5 OR3A3 OR8G1 OR1K1 CHRM1 OR8U1 OR2C1 OR2J1 HTR6 OR10A2 OR52H1 GPR17 TAS1R1 LPAR2 OR2T7 OPN1MW OR5L2 CCR2 HCRTR1 GPR6 GPR52 FPR3 OR52E2 OR4K13 OR10X1 OR10J1 NPFFR1 GPR135 TAAR6 OR9A4 OR6C68 OR52N1 ADRB3 CMKLR2 GRM3 OR7C2 HTR4 OR11A1 OR52B2 OR2J3 GPR19 OR2L8 GPR75 BDKRB2 OR6F1 OR4C13 OR51D1 GPR160 OR10A7 TAAR5 OR6X1 OR10G2 GPR21 TAAR9 CXCR5 OR52E8 OR5AR1 OPN1LW BDKRB1 OR2H2 CCKBR CRHR1 ADORA1 OR9G1 CCR6 ADORA3 OR6Q1 OR5AL1 LTB4R OR8H2 GPR37L1 FZD2 OR4C5 OR5T2 ADGRF3 OR4K15 BRS3 OR5H2 OR7G3 PTGIR ADGRB1 GPR119 OR5K1 OR5D14 ADGRB2 OR3A2 ADGRG3 HCRTR2 TAS2R5 RGR TAS2R8 ACKR1 GPR173 OR4D6 OR4C45 OR2T6 TACR2 OR10T2 ADGRG6 OPRK1 OR2M4 OR6K6 OR4F6 PROKR2 FFAR2 CALCRL MRGPRX2 MRGPRX1 OR14A16 GPR78 OR4B1 EDNRB OR8I2 OR7D4 OR12D2 GPR162 GPR55 ADGRE3 OR4F17 S1PR4 OR1M1 FZD9 OR56A4 OR1F1 OR2H1 OR51I2 TSHR OR2M5 OXGR1 OR6Y1 S1PR5 OR2W3 GPR20 OR6N2 GCGR OR4K2 OR1C1 TAS1R3 OR5K2 OR5D13 RRH ADGRF4 OR2M3 OR2V2 OR2A4 OR4C12 CYSLTR1 OR10G9 OR6V1 GPR139 GPR3 OR10K1 OR4D11 OR2T3 OR3A1 OR6C3 OR5M1 OR8A1 APLNR OR4D1 ADGRG2 C5AR1 ADGRF1 OR4D5 OR2D2 OR5AU1 OR4S2 OR2Z1 HRH4 OR1D5 TAS2R20 OR5B12 OR11H12 OR9G4 OR4D2 OR2B2 HTR1D SSTR2 OR2J2 OR2T33 NMUR1 HTR1A OR10H1 OR2F2 TAS2R14 NPY5R GPR63 GHSR GPR87 CCR3 LGR6 MC5R CHRM2 OR4P4 GPR35 OR4A5 LGR4 OR1L3 CCR1 FZD6 OR2AK2 OR2A12 OR5P2 OR2S2 OR5M8 OR2B8 GRM6 CX3CR1 OR1J4 GPR50 OR9A2 OR2T11 OR5H14 OR4D9 OR13C3 OR11H2 GPR83 OR8G5 OR51F2 OR4C6 FZD3 OR2T27 OR7E24 LPAR4 OR4F3 P2RY10 OR8J3 OR2A1 OR10R2 GPRC5D OR6P1 TAS2R41 MTNR1B OR6M1 PTGER4 OR5B21 CELSR2 OR10H4 OR10A5 GPR31 OR13C4 OR56A3 F2RL2 OR11H1 OR10S1 ADGRD2 P2RY13 OR6K3 MRGPRF GABBR1 FPR2 OR1L6 GPR153 CHRM5 GPR183 OR52E5 P2RY6 OR6B1 GPR143 TAAR2 CCR5 ADRB1 OR1A2 C5AR2 OR2W1 OR1S2 DRD3 QRFPR VN1R4 OR2V1 OR5J2

Column: Table_5.xlsx-Sheet1-Unnamed_1
Caption: analysis was applied to TF expression and the identified accessible promoter regions (chr16:19884686-19885185) ( **Supplemental Table S5**)  Click here for additional data file
Genes (314): HDAC2 SFMBT1 RBP2 SMARCA4 FOXA1 PBX3 ADNP RCOR1 STAT6 PDX1 FOXP1 SUPT5H SNAPC4 RBPJ BRD4 IRF3 TCF12 EP400 TTF2 RFX5 KDM6B ESRRA SMAD2 KDM2B WDR5 TCF7L2 ELF5 CIITA EOMES SMC3 TP73 THAP11 POU2F1 EGR2 PAF1 TEAD4 HOXC11 EZH2 MITF STAT5A HNF1B EHF CHD7 ETS1 CHD8 EPO DNMT3A MYH11 TFAP2A MAF TCF7 AR CTNNB1 TERF1 TAL1 JMJD6 DYRK1A MXI1 JUN KLF11 VDR SOX9 XRN2 ATF4 ATF2 BRD2 DNMT1 HOXB13 HEY1 NR4A1 MAFK SNAPC2 JMJD1C KDM4C POLR3D NANOG SSRP1 SF1 KLF4 NFATC1 OGT RB1 LYL1 PHF8 EMX1 ATF3 SREBF2 POU5F1 HIF1A SUMO2 EZH1 HCFC1 HDAC3 AFF4 KAT5 SMARCC2 VEZF1 SMAD4 SMARCC1 BMAL1 BHLHE40 NRF1 SNAI2 FLI1 NR2C2 RFX2 EHMT2 SFPQ HOXB7 MBD2 CEBPA ELK1 PML NFIC ARID3A GABPA MYBL2 GATAD1 SMAD3 YY1 SIX5 LEF1 LMO2 JUNB FOSL2 MECP2 BATF PRKDC SETDB1 FOXP3 TAF1 TP53 LMNB1 TEAD1 ZBTB17 MAFF SMAD1 HNF4G CHD2 MEIS1 FOXA2 EGR1 CBX2 BRCA1 KDM5A STAT3 HNF4A CDX2 SOX17 CDK7 PAX3 IKZF1 RXRG CBX3 FOSL1 GREB1 HOXC9 RARA POLR3G GATA2 IRF1 TAT FOXO3 SIRT6 ASCL1 SPIB KAT2B BACH1 PAX6 NCOR2 RARG PAX5 POLR2B JUND MEF2C E2F4 GRHL2 RBBP5 ETV1 CDK2 CDK8 CBX5 CBX7 NCAPG HSF2 TCF7L1 FOXM1 BACH2 E2F1 KLF5 HDAC1 KDM5C ATF7 CBFB BMI1 GATA4 MAZ E2F3 MYB KDM1A IRF4 LMNA SPDEF ARNT RUNX1 SMC1A MBD3 POLR3A ERG STAT2 TERF2 FOS SIN3A TP63 SP2 NFE2 MAX BCL6 ATF1 ELL2 CBX8 ERCC6 BCL11A ESR1 UBTF SUMO1 CREBBP RXRA SALL4 NIPBL CDK9 SREBF1 RAG1 H2AX FOXP2 EED TET2 PPARG NFYB NR5A2 NR2F1 TCF21 STAT4 TBP RBL2 RELA BRF1 NFYA YAP1 WWTR1 EPAS1 E2F6 IRF5 LIN9 GATA3 PBX1 BRD3 MYC MED12 CHD1 HSF1 TBL1XR1 ELF1 PPARD STAT1 LHX2 ASH2L PRDM1 GTF2I MEF2B ELK4 BRD1 PIAS1 GTF2F1 ZBTB33 HDAC6 USF2 SRC GTF2B SOX2 FOXO1 FOXK1 SMARCB1 HOXA9 RYBP E2F7 RUNX1T1 BDP1 SCML2 NOTCH1 RING1 CEBPB TFAP2C CENPA NR2F2 USF1 EBF1 BCL3 CUX1 KDM5B SRF KDM3A TRIM28 RNF2 NR1H2 NR3C1 GATA6 MEF2A SOX4 BRF2 JARID2 HIRA STAT5B SAP30
